Gene lists read by software from the paper's tables and supplementary files (Rummagene). Names were converted to human gene symbols, whatever the organism studied; row order is not kept.

Genes (133): ADAP1, ADGRL4, AFF3, AFP, ANO4, APAF1, ARHGDIB, ARHGEF17, ARNT2, B3GALNT1, BEX4, BNIP3, C1QTNF1, C1QTNF3, CADM1, CAPG, CBR3, CCL2, CD24, CD300E, CDH4, CENPU, CGNL1, CHEK1, CLEC2B, CMIP, COXFA4L2, CPB1, CPXM2, CRIP1, CUBN, CYFIP2, DHCR24, DNM1, DPYSL4, ENO2, ESPNL, F3, FAM149A, FGF11, FNDC1, FST, GALNT5, GOLM1, GPR68, GREM2, H4C12, HBB, HHAT, ID1, IGDCC4, IGFBP2, IL7R, IMMP1L, INHBE, ITGB2, JAM2, KAZALD1, KRT7, LEP, LGR4, LMAN2, LMOD1, LPXN, LRP5, LRRC15, LRRC49, MAGEF1, MALL, MAST4, MATN2, MIF, MX1, MXRA5, MYLK, NAAA, NAP1L3, NBL1, NEFM, NRCAM, OAS2, OCIAD2, OLFM1, OSBPL3, OSBPL6, PDE1A, PDE1C, PDK3, PFKFB4, PIR, PLCE1, PLEKHA4, PLOD2, PNMA8A, PODN, PPFIA4, PPP1R3C, PRTFDC1, RAB7B, RARRES2, RASSF7, RAVER2, RCOR2, RHOU, RPS4Y2, SBSN, SCARA3, SEL1L2, SEMA3C, SGCG, SGIP1, SLC16A3, SLC2A5, SLC39A11, SMAGP, SPAG4, SPRY1, STC1, STMN3, STXBP2, SULF1, TFAP2C, TGFBI, TLE4, TMEM132A, TMEM200A, TMEM231, TNFSF4, TRPS1, TRPV2, USE1, VCAM1, VEGFA
Column: supp_ddv034_ddv034supp_tables.xlsx-Table_S1-Genes_with_differential_expression_in_ADLD_fibroblasts
Caption: Supplementary Data

Genes (337): A4GNT, AAGAB, AARSD1, ABCB9, ABCE1, ABHD14B, ACACA, ACADM, ACTR6, ACY1, ADCK1, ADCK5, ADGRG3, AFF3, AGGF1, AIDA, AKAP11, ALG3, ANKMY2, ANKRD12, ANKRD27, ANKRD49, ANXA1, APBA2, AQP10, ARL11, ARMC5, ARSD, ARV1, ASNSD1, ASPRV1, ATL3, ATP13A2, ATP5F1E, ATP6V0A2, ATP6V1G1, AVEN, BANK1, BAZ2B, BEX3, BIRC2, BNIP3L, BTAF1, BTBD10, BTLA, CAD, CARMIL2, CCDC137, CCNT1, CCNT2, CD28, CD52, CDC42SE2, CENPV, CEP44, CHD1, CHMP5, CHRNA2, CHUK, CLK4, CMAS, CMPK1, CMTM8, CNOT3, CNTNAP2, COL6A2, COX7C, CPNE5, CST7, CTDSPL, CXCL5, CXCL8, CYP4F3, DBN1, DGCR2, DHRS7B, DHX34, DLD, DLG4, DOK4, DPY19L1, DRAM2, DSC2, EIF1AY, EIF5B, ELAPOR1, ENTPD4, EPS15, ERGIC1, ERI3, ERMP1, EYS, FADS1, FAM78A, FBXL13, FCRL2, FFAR2, FNIP2, FOSB, FUT7, GIGYF1, GIMAP2, GNAI3, GNB4, GPHRB, GPR65, GUCY1A1, HAGH, HBM, HBQ1, HDDC2, HECTD3, HIGD1A, HMBOX1, HMOX2, IDO1, IFITM3, IFT172, INO80B, INSIG2, INTS2, IQGAP2, IRF5, ISOC2, ITGA2B, ITGAV, ITGB3, ITGB5, ITIH4, JMJD4, JRK, KAT2B, KAT6B, KDM5D, KDM6B, KIR2DL1, KIR2DL3, KIR2DL4, KIR3DL1, KIR3DL3, KIR3DS1, KPNA3, LAMTOR3, LIMD2, LMTK3, LPAR2, LRFN1, LRP3, LRRC37A, LSM5, LUC7L3, LYST, MAFF, MAML3, MAP1LC3B2, MAP4K5, MARK2, MAVS, MBNL1, METTL4, MIOS, MMP9, MON1B, MPHOSPH6, MPL, MRFAP1L1, MRPL22, MRPS25, MSC, MSLN, MTARC1, MTF2, MTM1, MTX3, MYBPH, MYL9, MYO7B, MYOM1, NAE1, NDC1, NELL2, NHSL2, NIPSNAP2, NLRX1, NPHP4, NPM3, NR3C1, NRGN, NUP107, ODAD3, OLIG2, OPLAH, OSGIN1, OTX1, OXTR, PALB2, PCMTD1, PDK4, PDS5A, PFDN5, PGLYRP1, PGP, PIK3AP1, PISD, PLIN4, PLPPR2, PNMA3, PNRC2, POC1B, POP4, PPIL3, PPP2R3B, PRKAR2A, PRMT7, PSMA3, PSMC6, PTMA, PTP4A3, PVALB, QPRT, QTRT2, RAB43, RAB6B, RAP2A, RAVER2, RBM27, RBPMS2, RBX1, RCOR3, RDH13, REPS2, RGS18, RIN2, RIOK2, RNF26, ROPN1L, RPF1, RPL17, RPL21, RPL23, RPL26, RPL9, RPS24, RPS4Y2, RSL24D1, RWDD1, S100A11, SAP30BP, SCAMP1, SEC23IP, SELENOK, SELL, SELPLG, SENP7, SF3B6, SFMBT2, SH2B2, SH2D2A, SIGLEC7, SINHCAF, SIRT2, SLA2, SLC19A1, SLC26A8, SLC35A1, SLC38A12, SLC39A11, SLC46A2, SLK, SOX12, SP140L, SPI1, SRP9, ST14, ST3GAL6, ST6GALNAC4, STAP1, STXBP3, SULT1A2, TACSTD2, TARS2, TAX1BP1, TBC1D17, TECPR2, TFEB, TIAM2, TMCC3, TMEM126B, TMEM14B, TMEM45B, TMEM88, TMEM94, TMT1A, TP53, TRAF1, TREML1, TRMT13, TSPAN9, TUBA4A, UBA1, UBE2Q2, UBE2V2, UBE2W, UBE3A, UBE4A, UBXN2A, UGGT2, USP15, VAC14, VPS18, VTI1B, WDR75, WFS1, YWHAE, ZBTB39, ZBTB44, ZC3H15, ZDHHC12, ZDHHC17, ZDHHC3, ZMAT2, ZNF24, ZNF292, ZNF350, ZNF431, ZNF518A, ZNF524, ZNF615, ZNF696, ZNF721, ZNF785, ZNF816, ZNF845, ZNF93, ZNHIT3, ZNRD2, ZYX
Column: supp_ddv034_ddv034supp_tables.xlsx-Table_S2-Genes_with_differential_expression_in_ADLD_blood
Caption: Supplementary Data

Genes (13): CPNE5, DPYSL4, HMBS, LMNB1, LRRC15, MATN2, NEFM, OLIG2, QTRT2, RAVER2, SCARA3, TACSTD2, XPNPEP1
Column: supp_ddv034_ddv034supp_tables.xlsx-Table_S7-List_of_TaqMan_Gene_Expression_Assay
Caption: Supplementary Data

Genes (8): ACTN1, EIF4G2, GANAB, PHF21A, PIEZO1, PKM, SPAG9, TPM1
Column: ddv034.nxml--Gene
Caption: exons (28–32) by semi-quantitative multiplex PCR and denaturant high performance liquid chromatography (dHPLC) (Table **4**)  PTB-regulated splicing events considered in this study210NMSKIN

Paper: PMC4406291
